Paper: PMC11855660
Source: Rummagene, which extracts columns of genes from supplementary tables. Genes are given as human symbols even where the study used another organism, and not in the table's order.

Column: ijms-26-01477.nxml-Table_2-Group
Genes (7): FOXA2, KRT19, MKI67, NPTN, SNAI2, TERT, VIM
